Gene lists read by software from the paper's tables and supplementary files (Rummagene). Names were converted to human gene symbols, whatever the organism studied; row order is not kept.

Genes (157): ALG14, ALG5, ALG6, ANAPC15, ATP13A1, ATP5F1C, ATP5PO, ATR, BCL2L12, BIRC6, CCDC6, CCS, CDIN1, CDK4, CEP85, CFAP161, CHMP7, CIT, CLASP1, CLASRP, CLCC1, CLEC3B, CLSPN, CNOT10, CNPY2, COX11, COX7C, CPD, CSTF3, CUL4B, DCDC2B, DCLRE1B, DDAH1, DDX1, DOCK5, EBNA1BP2, EFL1, EHMT2, EIF2B1, EMC2, EPS8L1, EXOSC6, EXOSC7, FDX1, FOXA1, FOXM1, FURIN, GLS, GPATCH8, GPR17, GTF2E1, H2AC13, H2AC19, H2BC11, HDAC7, HEXIM1, HNRNPAB, HOXD12, IBA57, ICE1, IGF1R, KCNC3, KPNA6, LDLR, LSM3, MAD2L1BP, MAEA, MAGOH, MAGOHB, MARCHF5, MED25, MED27, MEIOC, MLXIP, MPI, MRPL23, MRPL41, MRPS35, MTR, MZT1, NBPF10, NCAPH2, NCBP2, NDUFA1, NDUFA2, NDUFAF1, NDUFS5, NELFA, NFE2L2, NOL7, NOL8, NPIPB3, NUP205, OR4F16, OR7E24, PAF1, PGAM4, PHF23, PLEKHG6, POLR1G, POTEJ, PPFIA1, PPIAL4A, PPIL1, PPP1R10, PRKRIP1, PRPF6, PSG7, RAD17, RBMX, RIT1, RNF113A, ROMO1, RPL36AL, RPP40, SAFB2, SCUBE3, SDHD, SHOC2, SKIC8, SLC31A2, SLC3A2, SNRNP70, SON, SOS1, SPC25, SPCS2, SPDYE1, SPDYE3, SPTLC2, STIL, SUPT3H, TARS1, TEAD2, TEPSIN, TEX10, TFB2M, THOC5, TIMM22, TLE5, TP53, TP53TG3B, TRIM28, TRIM49D2, TUBB8, UBE2H, UQCRHL, UQCRQ, USP17L22, VBP1, VPS26A, WBP11, YBX1, ZAP70, ZCCHC8, ZNF165, ZNF333
Column: 41467_2021_24841_MOESM6_ESM.xlsx-Essential_venn_diagram-Unnamed_2
Caption: directly attributed to the oncogene–in this case, cell survival upon EGFR inhibition (Supplementary Data **4**)  Supplementary Data 4

Genes (207): AAMP, AARS2, AATF, ACTR3, ADAMTS10, ADSS2, AGAP9, AK6, ARCN1, ARPC2, ARPC3, ATP5MC3, ATP5MF-PTCD1, AZIN1, BANF1, BCLAF1, BMS1, C18orf21, C2orf15, CACTIN, CAMK2G, CAPRIN1, CCDC141, CCDC174, CCDC59, CCNA2, CD300LG, CDAN1, CDC23, CDC42, CENPL, CFAP70, CHAC1, CHD1, CHORDC1, COX16, CT47A3, CUL1, CUL2, CYFIP1, DDA1, DDX27, DDX5, DLD, DYNC1H1, EHD1, EIF1AD, EIF3L, ELOC, EMC1, EP400, ERAL1, ERCC1, EWSR1, EXOC3L2, EXOSC8, FBXO11, FNBP4, FOXD4L3, FOXN1, GEMIN6, GEMIN8, GFM2, GOLGA8N, GPSM2, GPX8, GTF2F1, GTF2F2, GTF2H2, HAUS1, ICMT, IL27RA, IMMT, INTS3, INTS4, IPO9, JMJD6, KAT5, KAT8, KLK14, KNL1, KRAS, KRR1, KRTAP2-2, LRRC18, LUC7L2, MACROH2A1, MAD2L1, MATR3, MBNL1, MCM4, MED18, MED21, MED22, MED7, MOGAT1, MRPL3, MRPL40, MRPL42, MRPL51, MRPS34, MRPS9, MTBP, MTG1, MVD, MYBBP1A, NAA38, NBPF11, NBPF9, NDUFA13, NEUROG3, NFYC, NLRP12, NOC3L, NOSIP, NSMCE2, NSMCE4A, NUP133, NUP54, NUP93, OGDH, OPA1, OR4F21, ORC1, ORC4, OSGEP, PABPN1, PAX5, PDCD5, PDCL, PDE11A, PDS5A, PFDN1, PFN1, PGBD3, PGGT1B, PIK3R4, PIKFYVE, PISD, PNPLA6, POLR3D, PPA1, PPP1R12A, PSMD2, RBM12, RGP1, RNF40, RNPC3, RRP15, RRP36, RRP7A, RSPH6A, RSRC2, RTF2, RXRA, SCAF1, SDHAF2, SETD1A, SLC17A7, SLC1A5, SLC25A3, SLC38A7, SMARCA5, SMG5, SNAPC3, SNAPC4, SPATA20, SPATA31A3, SPCS3, SPDYE2B, SRBD1, SRFBP1, SRP19, STMN3, SUPV3L1, TACC3, TADA1, TAF1A, TAF3, TARDBP, TBC1D3F, TBL1XR1, TENT4B, TMEM178A, TMEM41B, TONSL, TRAPPC4, TRAPPC8, TSEN15, TTC14, TTC4, UBA6, UBE2L3, UFM1, USB1, USP17L28, USP17L29, UTP18, VIRMA, VPS37A, VPS53, WTAP, ZFX, ZMAT5, ZNF143, ZNF492, ZNF99
Column: 41467_2021_24841_MOESM6_ESM.xlsx-Essential_venn_diagram-Unnamed_3
Caption: directly attributed to the oncogene–in this case, cell survival upon EGFR inhibition (Supplementary Data **4**)  Supplementary Data 4

Genes (293): ABCB7, ACTR2, ADAT2, AGAP5, AHCY, ALAS1, ALG11, AMY1A, ANAPC5, AP2M1, ARFRP1, ARGLU1, ARL17A, ARMC5, ATP5F1B, ATP5PD, ATP6V1H, ATXN10, BAP1, BRF2, CAP1, CCNH, CCT5, CDC45, CDC7, CDC73, CDK9, CFL1, CFLAR, CHAF1A, CHMP2A, CHMP3, CIAO1, CIAO3, CNOT2, COG3, COG4, COPE, COPS3, COPS4, COPS6, COPZ1, CRLS1, CSNK1A1, CTNNBL1, CTU1, CTU2, CUL3, CYB5A, CYCS, DARS2, DCAF13, DDB1, DDX47, DDX59, DHDDS, DIMT1, DNAJA3, DONSON, EAF1, ECD, EIF3D, EIF3G, EIF4B, EIF4G2, ELAVL1, ELP6, EMC7, ESPL1, EXOSC3, EXOSC5, EXOSC9, FARS2, FBL, FH, FNTB, FSAF1, GABPB1, GATB, GEMIN2, GEMIN4, GET3, GMNN, GNL3L, GPS2, GTF2H3, GTF3A, GUK1, H3C15, HARS2, HAUS8, HEATR1, HIRA, HNRNPL, HSD17B10, HSD17B12, HSPA8, HUWE1, INCENP, INTS5, INTS8, IPO11, ISCA2, ISCU, KANSL3, KIF18A, KRT18, LAGE3, LAMTOR3, LETM1, LIN9, LSG1, LTV1, MAX, MBTPS1, MCM2, MED26, MED30, MED31, MIPEP, MRPL17, MRPL37, MRPL39, MRPS2, MRPS27, MTG2, MTOR, NADK, NAE1, NAPA, NCAPG, NIFK, NME6, NMT1, NOP10, NOP2, NOPCHAP1, NPIPA1, NPIPA2, NPLOC4, NPM1, NSA2, NSL1, NUP58, OXSM, PCID2, PDPK1, PDRG1, PELO, PELP1, PET100, PGK1, PGM3, PGP, PKM, PLRG1, PMF1-BGLAP, POLR2A, POLR2J, POLR2J3, POLR2K, POLR3E, PPIAL4C, PPP2CA, PRIM2, PRPF19, PRPF31, PSMA1, PSMC3, PSMC5, PSMD1, PSMD8, PUF60, RABGGTA, RAD50, RAE1, RAN, RANGAP1, RBM17, RBM8A, RFC4, RFK, RIC1, RNF20, RNH1, RPA1, RPAIN, RPAP2, RPIA, RPL10, RPL13, RPL13A, RPL14, RPL23, RPL35A, RPL38, RPL9, RPLP1, RPP14, RPS11, RPS12, RPS28, RPS29, RPS5, RPTOR, RRM2, RRP12, RRP9, RTF1, SAMM50, SASS6, SCAP, SCD, SEC22B, SEC61G, SEH1L, SEM1, SENP6, SF3A1, SFSWAP, SLC25A26, SLC7A1, SLU7, SMARCD1, SMC3, SNAPC1, SNRNP27, SNRNP35, SNRPA1, SNRPC, SNRPG, SNUPN, SNW1, SPC24, SRSF3, SSB, SSBP1, SUDS3, SUMO2, SURF6, SYMPK, TAF6L, TAMM41, TARS2, TBCA, TBL3, TFDP1, THAP12, TIMM29, TMA16, TMED10, TNPO1, TOE1, TP53TG3C, TRAIP, TRIAP1, TRRAP, TRUB2, TSLIG1, TTC7A, TUBA1C, TUBG1, TWNK, TXNL4B, UBA2, UBA5, UBL5, UBTF, UPF1, UPF2, UQCRFS1, URB1, URM1, USP37, VPS13D, VPS16, VPS29, VPS35, VRK1, WASHC1, WDR55, WDR7, WRAP53, XAB2, XPR1, XRCC3, XRN2, YAE1, YARS1, ZCCHC9, ZNF207, ZNF581, ZNG1B
Column: 41467_2021_24841_MOESM6_ESM.xlsx-Essential_venn_diagram-Unnamed_5
Caption: directly attributed to the oncogene–in this case, cell survival upon EGFR inhibition (Supplementary Data **4**)  Supplementary Data 4

Genes (103): ACSL3, ACTR1A, ADAT3, AGAP4, ANKRD20A1, ASH2L, ATP5MF, BCCIP, BCL2L2-PABPN1, BEND3, BRCA1, BTF3, CARM1, CDC5L, DDX3X, DDX56, DLST, DPF1, DUX4, EGFR, EIF2B4, EMG1, ESS2, GPS1, GRB2, GTF2E2, H3C13, HAUS5, HEMK2, HJURP, HUS1, IK, ILF3, IMP4, INO80, KAT7, LIN52, LSM12, MAD2L2, MCAT, MCL1, MRPL11, MRPL57, MRPS16, MRPS30, NAA25, NDUFAB1, NEDD1, NOLC1, NPIPB9, NRF1, NUP43, NUS1, OR4F17, OXA1L, PCYT1A, PIK3C3, PKN2, POLR3F, PPIAL4F, PPIE, PPIL4, PTCD3, PTPN11, RANBP2, RBBP6, RBM10, RBM15, RBM25, RCC1, RGPD8, RIOK1, RMP64, RNF8, RPL7A, RPN1, RPS3, RPUSD4, SCO1, SF3A2, SLC31A1, SNAPC2, SNU13, SPDYE6, SRRT, SRSF11, STRN4, TAF5, TBC1D3G, TELO2, TIMM13, TRIM49C, TRMT61A, TRNT1, TUBGCP2, UBAP1, UFSP2, UMPS, USP17L27, USP9X, VPS33A, WDHD1, ZNF574
Column: 41467_2021_24841_MOESM6_ESM.xlsx-Essential_venn_diagram-Unnamed_6
Caption: directly attributed to the oncogene–in this case, cell survival upon EGFR inhibition (Supplementary Data **4**)  Supplementary Data 4

Genes (130): AFG3L2, AHCTF1, ALYREF, AMY1C, ARID5A, ARL2, ATP5F1D, ATP6V1C1, ATXN7L2, BCS1L, CARNMT1, CDC37, CDC6, CENPW, CHCHD4, CLNS1A, CNOT3, CPSF6, CSNK2B, DCAF15, DCPS, DDX41, DDX46, DICER1, DLG5, DNAJC9, DPY30, DR1, DYNC1I2, EIF2B2, ELL, ELOF1, ELP1, EPC2, EXOSC1, EXOSC2, FXN, GALE, GINS1, GNL3, GNPNAT1, GOLGA6A, GOLGA8K, GTF2H2C, H3C14, HAUS3, HAUS6, HGS, HMGA1, IMPDH2, INTS11, IPO7, IRF2BP1, ISG20L2, KDM8, KIF14, KRTAP9-4, LIPT1, LRR1, LSM10, MCM6, MED6, MIS18A, MRPL10, MRPL12, MRPL20, MRPS25, MRPS5, NBPF20, NELFB, NHLRC2, NOB1, NOP53, ORC5, OSBP, OSTC, OXCT2, PARS2, PAXBP1, PFDN6, PI4KA, PLA2G10, POLD3, POLR2H, PPP1R15B, PPP1R8, PSMD11, RARS1, RFC2, RFT1, RIOK2, RPEL1, RPL37, RPN2, RPS21, RPS27A, RUMY3, SART3, SENP8, SMARCA4, SMG1, SMN2, SNRNP200, SPDL1, SRF, SS18L2, STX18, SUPT4H1, TAF1, TAF10, THOC1, TIMM44, TIMM50, TOMM40, TRIM43, TTI2, TXN, U2SURP, UBAP2L, UBE2V1, UGP2, UQCR10, USP7, UTP23, VMA12, WBP4, WEE1, YTHDC1, ZCCHC14, ZNF830
Column: 41467_2021_24841_MOESM6_ESM.xlsx-Essential_venn_diagram-Unnamed_7
Caption: directly attributed to the oncogene–in this case, cell survival upon EGFR inhibition (Supplementary Data **4**)  Supplementary Data 4

Genes (1226): AAAS, AAMP, AARD, ABCA4, ACTR1A, ADD1, ADGRE5, ADO, ADSL, AGAP4, AHCTF1, AIFM3, AIRIM, AKAP12, AKAP9, AKT1, AKT2, AKT3, ALAD, ALDH18A1, ALG11, ALG13, ALG2, ALG6, ALMS1, ANAPC1, ANAPC10, ANAPC11, ANAPC2, ANAPC4, ANAPC5, ANAPC7, ANGPTL2, ANKH, ANP32A, ANXA1, APP, AQR, ARAF, AREG, ARF4, ARF6, ARGLU1, ARHGEF11, ARHGEF16, ARHGEF18, ARL2, ARL8A, ARMC7, ARNT, ASAH2B, ATAD3C, ATF3, ATP13A1, ATP1A1, ATP2A2, ATP5F1C, ATP5MC1, ATP6V0C, ATP6V1B2, ATP6V1D, ATP6V1E1, ATP6V1G1, ATR, AURKA, AURKB, AVP, AVPR1A, B3GNT2, B9D2, BACC1, BAD, BAX, BBS12, BCAP31, BCL10, BCL2L1, BCL2L10, BCL2L11, BCL2L2, BCR, BCS1L, BECN2, BGN, BID, BIK, BIRC3, BIRC5, BLOC1S1, BMF, BMP2, BNIP3L, BRAF, BRCA1, BRMS1, BTG2, BTG3, BTRC, BUB1, BUB1B, BUB3, BUD31, BYSL, C16orf82, C19orf53, C19orf73, C2orf81, C4orf46, CA8, CAB39, CABP1, CAD, CARNMT1, CASC3, CASP1, CASP2, CASP3, CASP4, CASP6, CASP7, CASP8, CASP9, CAV1, CBX6, CCDC12, CCDC174, CCDC59, CCDC6, CCNA1, CCNA2, CCNB1, CCNB2, CCND1, CCND2, CCND3, CCNE1, CCNE2, CCNH, CCNL1, CCT2, CCT5, CCT6A, CD14, CD2, CD38, CD44, CD69, CDC14A, CDC16, CDC20, CDC23, CDC25A, CDC25B, CDC25C, CDC26, CDC27, CDC37, CDC45, CDC6, CDC7, CDCA8, CDIPT, CDK1, CDK12, CDK2, CDK4, CDK5RAP2, CDK6, CDK7, CDK9, CDKN1A, CDKN1B, CDKN2A, CDKN2B, CDKN2C, CDKN2D, CDT1, CEBPZ, CENPA, CENPH, CENPI, CENPK, CENPL, CENPM, CENPN, CENPO, CENPP, CENPQ, CENPT, CENPU, CENPW, CEP135, CEP164, CEP192, CEP250, CEP290, CEP41, CEP43, CEP55, CEP57, CEP63, CEP70, CEP72, CEP76, CEP78, CEP85, CETN2, CFAP206, CFLAR, CHEK1, CHMP2A, CHMP4B, CHMP7, CIAO2B, CKAP5, CKS1B, CLASP1, CLEC3B, CLIP1, CLNS1A, CLP1, CLTC, CLU, CMPK1, CNOT10, CNOT12, CNOT2, CNOT3, CNOT4, CNOT6, CNOT7, CNOT8, CNOT9, CNTRL, COA6, COA7, COL4A4, COP1, COPE, COPS2, COPZ1, COX17, CPA1, CPAP, CPSF2, CREBBP, CRNKL1, CRYGA, CSE1L, CSK, CSNK1A1, CSNK1D, CSNK1E, CT47A1, CTH, CTNNB1, CTU1, CUL1, CUL4B, CYB5A, CYCS, CYLD, DAD1, DAP, DAP3, DARS2, DBF4, DCAF1, DCDC2B, DCN, DCP1A, DCP1B, DCP2, DCPS, DCTN1, DCTN2, DCTN3, DDIT3, DDX18, DDX20, DDX21, DDX3X, DDX55, DDX6, DFFA, DHFR, DHPS, DHX15, DHX8, DHX9, DIABLO, DIS3, DKC1, DLD, DNA2, DNAJA1, DNAJC3, DNAJC8, DNAJC9, DNHD1, DNLZ, DNM1L, DNPEP, DOCK5, DPH3, DPH5, DPYD, DSN1, DTL, DYNC1H1, DYNC1I2, DYNLL1, DYRK1A, E2F1, E2F2, E2F3, E2F4, E2F5, EARS2, EBNA1BP2, EBP, ECD, EDC3, EDC4, EEF1A1, EEF1G, EEF2, EFL1, EGF, EGFR, EGR3, EIF1AD, EIF2B1, EIF2S3, EIF3C, EIF3CL, EIF3D, EIF4A1, EIF4A2, EIF4A3, EIF4B, EIF4E, EIF4G1, ELAVL1, ELL, ELP3, EMC2, EMP1, ENO2, EPC2, EPHB6, ERBB2, ERBB3, ERCC2, ERCC6L, EREG, ERH, ERO1A, ESRP1, ETF1, EXOSC1, EXOSC2, EXOSC3, EXOSC4, EXOSC5, EXOSC6, EXOSC7, EXOSC8, EXOSC9, F2, F2R, F8A3, FAM153A, FARS2, FAS, FASLG, FAU, FBL, FBXO5, FBXW11, FDX1, FDX2, FDXR, FECH, FEN1, FEZ1, FHIT, FIP1L1, FOXO3, FPGS, FSAF1, FURIN, GADD45A, GADD45B, GALC, GART, GATB, GCH1, GCN1, GDF2, GEMIN2, GEMIN4, GEMIN5, GEMIN6, GEMIN7, GFPT1, GHRL, GINS1, GINS2, GINS4, GMNN, GNA15, GNL3, GNPNAT1, GOLGA8H, GORASP1, GPHRA, GPHRB, GPKOW, GPN1, GPN2, GPS1, GPX1, GPX3, GPX4, GRB2, GRPEL1, GSN, GSPT2, GSR, GSTM1, GTF2H3, GUCY2D, H1-0, H1-2, H2AC13, H3-3A, H3C13, HARS1, HASPIN, HAUS2, HAUS5, HAUS8, HCFC1, HDAC1, HGF, HJURP, HMGB2, HMGCS1, HMOX1, HNRNPD, HRAS, HROB, HSD17B10, HSP90AA1, HSPA1B, HSPA5, HSPA8, HSPB1, HSPD1, HSPE1, HYAL2, HYPK, IARS1, IER3, IFITM3, IFNB1, IFNGR1, IGF1R, IGF2R, IGFBP4, IGFBP6, IL18, IL1A, IL1B, IL6, ILK, INCENP, ING3, INO80, INS-IGF2, INTS1, INTS10, INTS7, IPO11, IREB2, IRF1, ISCA2, ISG20, ISY1-RAB43, ISYNA1, ITGB3BP, IYD, JMJD1C, JUN, KARS1, KAT5, KAT7, KAT8, KHSRP, KIF18A, KIF20A, KIF23, KIF2A, KIF2B, KIF2C, KIFC3, KLHL7, KNTC1, KPNA6, KPNB1, KRAS, KRT18, LAGE3, LAS1L, LEF1, LGALS3, LIG1, LIN37, LIN52, LIN54, LIN9, LIPT2, LMNA, LRP5, LRPPRC, LRR1, LRRC37A3, LSG1, LSM1, LSM2, LSM3, LSM4, LSM5, LSM6, LTO1, LTV1, LUM, LYRM4, MAD1L1, MAD2L1, MAD2L2, MADD, MAGEA12, MAGOH, MAGOHB, MAN1A1, MAP2K1, MAP2K2, MAPK1, MAPK11, MAPK14, MAPK3, MAPKAPK2, MAPRE1, MASTL, MAT2A, MAX, MCL1, MCM10, MCM2, MCM3, MCM4, MCM5, MCM6, MCM7, MCM8, MED12, MED14, MED21, MFAP1, MGAT3, MGMT, MIS12, MIS18A, MLXIP, MMP2, MMS19, MNAT1, MOB4, MOCS3, MPHOSPH10, MPI, MPP1, MRPL13, MRPL20, MRPL23, MRPL3, MRPL37, MRPL4, MRPL43, MRPS18C, MTBP, MTG2, MTREX, MTRR, MYBL2, MYC, MYO1F, MZB1, NAPA, NAPG, NAXD, NBPF10, NCAPG2, NCAPH2, NCBP1, NCBP2, NDC80, NDEL1, NDUFAF1, NEDD1, NEDD9, NEFH, NEK2, NEUROD1, NF2, NFS1, NINL, NME6, NOB1, NOC3L, NOL7, NOL9, NOP53, NOP56, NOS3, NOSIP, NOTO, NRAS, NSL1, NSMCE2, NSMCE3, NUBP1, NUBP2, NUDC, NUF2, NUMA1, NUP107, NUP133, NUP153, NUP155, NUP188, NUP205, NUP210, NUP214, NUP35, NUP37, NUP42, NUP43, NUP50, NUP54, NUP62, NUP85, NUP88, NUP93, OFD1, OR13J1, OR1M1, OR4D9, ORC1, ORC2, ORC3, ORC4, ORC5, ORC6, OXA1L, OXCT2, P2RX5, PABPC1, PAF1, PAFAH1B1, PAFAH1B2, PAICS, PAIP1, PAK1, PAK1IP1, PAQR9, PARN, PATL1, PAX5, PCBP1, PCDH7, PCID2, PCM1, PCNA, PCNT, PDCD11, PDCD4, PDCD7, PDE11A, PDE4C, PDGFRB, PDPK1, PEA15, PELP1, PET117, PFDN5, PGD, PGGT1B, PGK1, PGM3, PHAX, PHF5A, PI4KA, PIAS3, PIERCE2, PIK3CA, PIK3CB, PIK3CD, PIK3CG, PIK3R1, PIK3R2, PIK3R3, PIK3R5, PKMYT1, PKN2, PLAT, PLCB2, PLCG1, PLCG2, PLEKHG6, PLK1, PLK4, PMAIP1, PMF1, PMS1, PNPLA1, POLA1, POLA2, POLD1, POLD2, POLD3, POLD4, POLE, POLE2, POLG2, POLR1A, POLR1B, POLR1F, POLR2A, POLR2D, POLR2J, POLR2J3, POLR2K, POLR3A, POLR3C, POLR3F, POM121, POP5, POTEJ, PPCDC, PPDPFL, PPFIA1, PPIAL4D, PPIAL4F, PPOX, PPP1CB, PPP1CC, PPP1R11, PPP2CA, PPP2CB, PPP2R1A, PPP2R1B, PPP2R2A, PPP2R3B, PPP2R5A, PPP2R5B, PPP2R5C, PPP2R5D, PPP2R5E, PPP3R1, PPP4C, PPP6C, PPRC1, PPT1, PRELID3B, PRF1, PRH2, PRIM1, PRIM2, PRKACA, PRKAR2B, PRKCA, PRKCB, PRKCD, PRKCG, PRMT1, PRMT5, PRORP, PRPF19, PRPF38B, PRR23C, PRY, PSEN1, PSEN2, PSMA1, PSMA2, PSMA3, PSMA4, PSMA5, PSMA6, PSMA7, PSMA8, PSMB1, PSMB10, PSMB2, PSMB3, PSMB4, PSMB5, PSMB6, PSMB7, PSMB8, PSMB9, PSMC1, PSMC2, PSMC3, PSMC4, PSMC5, PSMC6, PSMD1, PSMD10, PSMD11, PSMD12, PSMD13, PSMD14, PSMD2, PSMD3, PSMD4, PSMD5, PSMD6, PSMD7, PSMD8, PSMD9, PSME1, PSME2, PSME4, PSMF1, PSMG1, PSORS1C2, PTEN, PTH2, PTK2, PTPN11, PTPN3, PTTG1, PWP2, PYROXD1, PZP, R3HDM2, RAB10, RAD21, RAD51, RAE1, RAF1, RAN, RANBP2, RANGAP1, RARA, RARB, RASSF1, RASSF5, RB1, RBBP4, RBL1, RBL2, RBM22, RBM25, RBM33, RBM47, RBM8A, RBX1, RCC1L, RCC2, RELA, RETSAT, RFC2, RFC3, RFC4, RFC5, RFT1, RHOA, RHOB, RHOT2, RIT1, RNASEL, RNF7, RNGTT, RNH1, RNPS1, ROCK1, RPA1, RPA2, RPA3, RPA4, RPAP1, RPAP2, RPIA, RPL10, RPL10A, RPL10L, RPL11, RPL12, RPL13, RPL13A, RPL14, RPL15, RPL17, RPL18, RPL18A, RPL19, RPL21, RPL22, RPL22L1, RPL23, RPL23A, RPL24, RPL26, RPL26L1, RPL27, RPL27A, RPL28, RPL29, RPL3, RPL30, RPL31, RPL32, RPL34, RPL35, RPL35A, RPL36, RPL36A, RPL36AL, RPL37, RPL37A, RPL38, RPL39, RPL3L, RPL4, RPL41, RPL5, RPL6, RPL7, RPL7A, RPL8, RPL9, RPLP0, RPLP1, RPLP2, RPN1, RPN2, RPS10, RPS11, RPS12, RPS13, RPS14, RPS15, RPS15A, RPS16, RPS17, RPS18, RPS19, RPS2, RPS20, RPS21, RPS23, RPS24, RPS25, RPS26, RPS27, RPS27A, RPS27L, RPS28, RPS29, RPS3, RPS3A, RPS4X, RPS4Y1, RPS5, RPS6, RPS7, RPS8, RPS9, RPSA, RRM1, RRM2, RRP1, RRP36, RSL24D1, RUVBL1, RXRA, RXRB, RXRG, SAE1, SAMD15, SAT1, SATB1, SBNO1, SCAP, SCD, SCUBE3, SDAD1, SDCCAG8, SDE2, SDHB, SDHC, SDHD, SEBOX, SEC13, SEC16A, SEC22B, SEC23B, SEC23IP, SEH1L, SETD1A, SF3B4, SF3B5, SFPQ, SGO1, SGO2, SHOC2, SHQ1, SKA1, SKA2, SKP1, SKP2, SLC20A1, SLC25A26, SLC35E1, SLC38A4, SLC38A7, SLC3A2, SLC5A12, SLC7A9, SMAD7, SMC1A, SMC2, SMC3, SMG1, SMG5, SMG6, SMG7, SMG8, SMG9, SMN1, SMN2, SMR3B, SMU1, SNAP23, SNAP29, SNAPC3, SNRNP70, SNRPA1, SNRPB, SNRPD1, SNRPD2, SNRPD3, SNRPE, SNRPF, SNRPG, SNU13, SNUPN, SOD1, SOD2, SOS1, SOS2, SPATA31F1, SPC24, SPC25, SPDL1, SPEG, SPRED2, SPTAN1, SQSTM1, SRP14, SRP68, SRSF1, SRSF7, SS18L2, SSBP1, SSBP4, SSNA1, STAG1, STAG2, STK4, SUCO, SULT1E1, SUPT4H1, TAF10, TAF6, TAMM41, TANGO6, TAOK1, TAP1, TBL1XR1, TEDC1, TEPSIN, TFDP1, TGFA, TGFB2, TGFBR3, TGS1, THAP1, THAP12, THG1L, THOC1, THOP1, TIMM10, TIMM44, TIMM9, TIMP1, TIMP2, TIMP3, TINF2, TIPIN, TK2, TLE5, TNF, TNFRSF12A, TNFSF10, TNFSF13, TNPO1, TOP2A, TP53, TP53RK, TPI1, TPP2, TPR, TRA2A, TRAPPC3, TRIAP1, TRIM49, TRMT112, TRNT1, TRPM7, TSLIG1, TSPO, TTC27, TTC7A, TTF2, TUBA1A, TUBA4A, TUBB, TUBB4A, TUBB4B, TUBG1, TUBG2, TUBGCP2, TUBGCP3, TUBGCP5, TUBGCP6, TUFM, TWNK, TXN, TXNIP, TYMS, U2AF1, U2AF2, UBA1, UBA52, UBE2C, UBE2D1, UBE2E1, UBE2L3, UBR4, UGP2, UHRF1, UMPS, UPF2, UPF3A, UPF3B, UQCRFS1, URM1, UROS, USO1, USP17L22, USP7, USP9X, UTP15, UXT, VAPB, VARS2, VCX3A, VDAC2, VENTX, VHL, VKORC1L1, VPS25, VPS35, VPS45, VPS72, WASHC2A, WDR1, WDR12, WDR55, WDR74, WDR75, WDR77, WEE1, WSB1, XIAP, XPO1, XRCC5, XRN1, XRN2, YARS2, YRDC, YTHDC1, YWHAB, YWHAE, YWHAG, YWHAZ, ZBTB17, ZC3H18, ZCCHC14, ZCCHC3, ZFP36, ZFP36L1, ZNF165, ZNF207, ZNF8, ZNHIT2, ZP3, ZW10, ZWILCH, ZWINT
Column: 41467_2021_24841_MOESM7_ESM.xlsx-Averaged_validation_screen_data-Secondary_screen_validation_in_PC9-Cas9_RIT1M90I_cells
Caption: 1000 non-targeting sgRNAs and 10,333 unique sgRNA sequences targeting 1288 genes (Methods, Supplementary Data **5**)  Supplementary Data 5

Genes (1227): AAAS, AAMP, AARD, ABCA4, ACTR1A, ADD1, ADGRE5, ADO, ADSL, AGAP4, AHCTF1, AIFM3, AIRIM, AKAP12, AKAP9, AKT1, AKT2, AKT3, ALAD, ALDH18A1, ALG11, ALG13, ALG2, ALG6, ALMS1, ANAPC1, ANAPC10, ANAPC11, ANAPC2, ANAPC4, ANAPC5, ANAPC7, ANGPTL2, ANKH, ANP32A, ANXA1, APP, AQR, ARAF, AREG, ARF4, ARF6, ARGLU1, ARHGEF11, ARHGEF16, ARHGEF18, ARL2, ARL8A, ARMC7, ARNT, ASAH2B, ATAD3C, ATF3, ATP13A1, ATP1A1, ATP2A2, ATP5F1C, ATP5MC1, ATP5MF, ATP6V0C, ATP6V1B2, ATP6V1D, ATP6V1E1, ATP6V1G1, ATR, AURKA, AURKB, AVP, AVPR1A, B3GNT2, B9D2, BACC1, BAD, BAX, BBS12, BCAP31, BCL10, BCL2L1, BCL2L10, BCL2L11, BCL2L2, BCR, BCS1L, BECN2, BGN, BID, BIK, BIRC3, BIRC5, BLOC1S1, BMF, BMP2, BNIP3L, BRAF, BRCA1, BRMS1, BTG2, BTG3, BTRC, BUB1, BUB1B, BUB3, BUD31, BYSL, C16orf82, C19orf53, C19orf73, C2orf81, C4orf46, CA8, CAB39, CABP1, CAD, CARNMT1, CASC3, CASP1, CASP2, CASP3, CASP4, CASP6, CASP7, CASP8, CASP9, CAV1, CBX6, CCDC12, CCDC174, CCDC59, CCDC6, CCNA1, CCNA2, CCNB1, CCNB2, CCND1, CCND2, CCND3, CCNE1, CCNE2, CCNH, CCNL1, CCT2, CCT5, CCT6A, CD14, CD2, CD38, CD44, CD69, CDC14A, CDC16, CDC20, CDC23, CDC25A, CDC25B, CDC25C, CDC26, CDC27, CDC37, CDC45, CDC6, CDC7, CDCA8, CDIPT, CDK1, CDK12, CDK2, CDK4, CDK5RAP2, CDK6, CDK7, CDK9, CDKN1A, CDKN1B, CDKN2A, CDKN2B, CDKN2C, CDKN2D, CDT1, CEBPZ, CENPA, CENPH, CENPI, CENPK, CENPL, CENPM, CENPN, CENPO, CENPP, CENPQ, CENPT, CENPU, CENPW, CEP135, CEP164, CEP192, CEP250, CEP290, CEP41, CEP43, CEP55, CEP57, CEP63, CEP70, CEP72, CEP76, CEP78, CEP85, CETN2, CFAP206, CFLAR, CHEK1, CHMP2A, CHMP4B, CHMP7, CIAO2B, CKAP5, CKS1B, CLASP1, CLEC3B, CLIP1, CLNS1A, CLP1, CLTC, CLU, CMPK1, CNOT10, CNOT12, CNOT2, CNOT3, CNOT4, CNOT6, CNOT7, CNOT8, CNOT9, CNTRL, COA6, COA7, COL4A4, COP1, COPE, COPS2, COPZ1, COX17, CPA1, CPAP, CPSF2, CREBBP, CRNKL1, CRYGA, CSE1L, CSK, CSNK1A1, CSNK1D, CSNK1E, CT47A1, CTH, CTNNB1, CTU1, CUL1, CUL4B, CYB5A, CYCS, CYLD, DAD1, DAP, DAP3, DARS2, DBF4, DCAF1, DCDC2B, DCN, DCP1A, DCP1B, DCP2, DCPS, DCTN1, DCTN2, DCTN3, DDIT3, DDX18, DDX20, DDX21, DDX3X, DDX55, DDX6, DFFA, DHFR, DHPS, DHX15, DHX8, DHX9, DIABLO, DIS3, DKC1, DLD, DNA2, DNAJA1, DNAJC3, DNAJC8, DNAJC9, DNHD1, DNLZ, DNM1L, DNPEP, DOCK5, DPH3, DPH5, DPYD, DSN1, DTL, DYNC1H1, DYNC1I2, DYNLL1, DYRK1A, E2F1, E2F2, E2F3, E2F4, E2F5, EARS2, EBNA1BP2, EBP, ECD, EDC3, EDC4, EEF1A1, EEF1G, EEF2, EFL1, EGF, EGFR, EGR3, EIF1AD, EIF2B1, EIF2S3, EIF3C, EIF3CL, EIF3D, EIF4A1, EIF4A2, EIF4A3, EIF4B, EIF4E, EIF4G1, ELAVL1, ELL, ELP3, EMC2, EMP1, ENO2, EPC2, EPHB6, ERBB2, ERBB3, ERCC2, ERCC6L, EREG, ERH, ERO1A, ESRP1, ETF1, EXOSC1, EXOSC2, EXOSC3, EXOSC4, EXOSC5, EXOSC6, EXOSC7, EXOSC8, EXOSC9, F2, F2R, F8A3, FAM153A, FARS2, FAS, FASLG, FAU, FBL, FBXO5, FBXW11, FDX1, FDX2, FDXR, FECH, FEN1, FEZ1, FHIT, FIP1L1, FOXO3, FPGS, FSAF1, FURIN, GADD45A, GADD45B, GALC, GART, GATB, GCH1, GCN1, GDF2, GEMIN2, GEMIN4, GEMIN5, GEMIN6, GEMIN7, GFPT1, GHRL, GINS1, GINS2, GINS4, GMNN, GNA15, GNL3, GNPNAT1, GOLGA8H, GORASP1, GPHRA, GPHRB, GPKOW, GPN1, GPN2, GPS1, GPX1, GPX3, GPX4, GRB2, GRPEL1, GSN, GSPT2, GSR, GSTM1, GTF2H3, GUCY2D, H1-0, H1-2, H2AC13, H3-3A, H3C13, HARS1, HASPIN, HAUS2, HAUS5, HAUS8, HCFC1, HDAC1, HGF, HJURP, HMGB2, HMGCS1, HMOX1, HNRNPD, HRAS, HROB, HSD17B10, HSP90AA1, HSPA1B, HSPA5, HSPA8, HSPB1, HSPD1, HSPE1, HYAL2, HYPK, IARS1, IER3, IFITM3, IFNB1, IFNGR1, IGF1R, IGF2R, IGFBP4, IGFBP6, IL18, IL1A, IL1B, IL6, ILK, INCENP, ING3, INO80, INS-IGF2, INTS1, INTS10, INTS7, IPO11, IREB2, IRF1, ISCA2, ISG20, ISY1-RAB43, ISYNA1, ITGB3BP, IYD, JMJD1C, JUN, KARS1, KAT5, KAT7, KAT8, KHSRP, KIF18A, KIF20A, KIF23, KIF2A, KIF2B, KIF2C, KIFC3, KLHL7, KNTC1, KPNA6, KPNB1, KRAS, KRT18, LAGE3, LAS1L, LEF1, LGALS3, LIG1, LIN37, LIN52, LIN54, LIN9, LIPT2, LMNA, LRP5, LRPPRC, LRR1, LRRC37A3, LSG1, LSM1, LSM2, LSM3, LSM4, LSM5, LSM6, LTO1, LTV1, LUM, LYRM4, MAD1L1, MAD2L1, MAD2L2, MADD, MAGEA12, MAGOH, MAGOHB, MAN1A1, MAP2K1, MAP2K2, MAPK1, MAPK11, MAPK14, MAPK3, MAPKAPK2, MAPRE1, MASTL, MAT2A, MAX, MCL1, MCM10, MCM2, MCM3, MCM4, MCM5, MCM6, MCM7, MCM8, MED12, MED14, MED21, MFAP1, MGAT3, MGMT, MIS12, MIS18A, MLXIP, MMP2, MMS19, MNAT1, MOB4, MOCS3, MPHOSPH10, MPI, MPP1, MRPL13, MRPL20, MRPL23, MRPL3, MRPL37, MRPL4, MRPL43, MRPS18C, MTBP, MTG2, MTREX, MTRR, MYBL2, MYC, MYO1F, MZB1, NAPA, NAPG, NAXD, NBPF10, NCAPG2, NCAPH2, NCBP1, NCBP2, NDC80, NDEL1, NDUFAF1, NEDD1, NEDD9, NEFH, NEK2, NEUROD1, NF2, NFS1, NINL, NME6, NOB1, NOC3L, NOL7, NOL9, NOP53, NOP56, NOS3, NOSIP, NOTO, NRAS, NSL1, NSMCE2, NSMCE3, NUBP1, NUBP2, NUDC, NUF2, NUMA1, NUP107, NUP133, NUP153, NUP155, NUP188, NUP205, NUP210, NUP214, NUP35, NUP37, NUP42, NUP43, NUP50, NUP54, NUP62, NUP85, NUP88, NUP93, OFD1, OR13J1, OR1M1, OR4D9, ORC1, ORC2, ORC3, ORC4, ORC5, ORC6, OXA1L, OXCT2, P2RX5, PABPC1, PAF1, PAFAH1B1, PAFAH1B2, PAICS, PAIP1, PAK1, PAK1IP1, PAQR9, PARN, PATL1, PAX5, PCBP1, PCDH7, PCID2, PCM1, PCNA, PCNT, PDCD11, PDCD4, PDCD7, PDE11A, PDE4C, PDGFRB, PDPK1, PEA15, PELP1, PET117, PFDN5, PGD, PGGT1B, PGK1, PGM3, PHAX, PHF5A, PI4KA, PIAS3, PIERCE2, PIK3CA, PIK3CB, PIK3CD, PIK3CG, PIK3R1, PIK3R2, PIK3R3, PIK3R5, PKMYT1, PKN2, PLAT, PLCB2, PLCG1, PLCG2, PLEKHG6, PLK1, PLK4, PMAIP1, PMF1, PMS1, PNPLA1, POLA1, POLA2, POLD1, POLD2, POLD3, POLD4, POLE, POLE2, POLG2, POLR1A, POLR1B, POLR1F, POLR2A, POLR2D, POLR2J, POLR2J3, POLR2K, POLR3A, POLR3C, POLR3F, POM121, POP5, POTEJ, PPCDC, PPDPFL, PPFIA1, PPIAL4D, PPIAL4F, PPOX, PPP1CB, PPP1CC, PPP1R11, PPP2CA, PPP2CB, PPP2R1A, PPP2R1B, PPP2R2A, PPP2R3B, PPP2R5A, PPP2R5B, PPP2R5C, PPP2R5D, PPP2R5E, PPP3R1, PPP4C, PPP6C, PPRC1, PPT1, PRELID3B, PRF1, PRH2, PRIM1, PRIM2, PRKACA, PRKAR2B, PRKCA, PRKCB, PRKCD, PRKCG, PRMT1, PRMT5, PRORP, PRPF19, PRPF38B, PRR23C, PRY, PSEN1, PSEN2, PSMA1, PSMA2, PSMA3, PSMA4, PSMA5, PSMA6, PSMA7, PSMA8, PSMB1, PSMB10, PSMB2, PSMB3, PSMB4, PSMB5, PSMB6, PSMB7, PSMB8, PSMB9, PSMC1, PSMC2, PSMC3, PSMC4, PSMC5, PSMC6, PSMD1, PSMD10, PSMD11, PSMD12, PSMD13, PSMD14, PSMD2, PSMD3, PSMD4, PSMD5, PSMD6, PSMD7, PSMD8, PSMD9, PSME1, PSME2, PSME4, PSMF1, PSMG1, PSORS1C2, PTEN, PTH2, PTK2, PTPN11, PTPN3, PTTG1, PWP2, PYROXD1, PZP, R3HDM2, RAB10, RAD21, RAD51, RAE1, RAF1, RAN, RANBP2, RANGAP1, RARA, RARB, RASSF1, RASSF5, RB1, RBBP4, RBL1, RBL2, RBM22, RBM25, RBM33, RBM47, RBM8A, RBX1, RCC1L, RCC2, RELA, RETSAT, RFC2, RFC3, RFC4, RFC5, RFT1, RHOA, RHOB, RHOT2, RIT1, RNASEL, RNF7, RNGTT, RNH1, RNPS1, ROCK1, RPA1, RPA2, RPA3, RPA4, RPAP1, RPAP2, RPIA, RPL10, RPL10A, RPL10L, RPL11, RPL12, RPL13, RPL13A, RPL14, RPL15, RPL17, RPL18, RPL18A, RPL19, RPL21, RPL22, RPL22L1, RPL23, RPL23A, RPL24, RPL26, RPL26L1, RPL27, RPL27A, RPL28, RPL29, RPL3, RPL30, RPL31, RPL32, RPL34, RPL35, RPL35A, RPL36, RPL36A, RPL36AL, RPL37, RPL37A, RPL38, RPL39, RPL3L, RPL4, RPL41, RPL5, RPL6, RPL7, RPL7A, RPL8, RPL9, RPLP0, RPLP1, RPLP2, RPN1, RPN2, RPS10, RPS11, RPS12, RPS13, RPS14, RPS15, RPS15A, RPS16, RPS17, RPS18, RPS19, RPS2, RPS20, RPS21, RPS23, RPS24, RPS25, RPS26, RPS27, RPS27A, RPS27L, RPS28, RPS29, RPS3, RPS3A, RPS4X, RPS4Y1, RPS5, RPS6, RPS7, RPS8, RPS9, RPSA, RRM1, RRM2, RRP1, RRP36, RSL24D1, RUVBL1, RXRA, RXRB, RXRG, SAE1, SAMD15, SAT1, SATB1, SBNO1, SCAP, SCD, SCUBE3, SDAD1, SDCCAG8, SDE2, SDHB, SDHC, SDHD, SEBOX, SEC13, SEC16A, SEC22B, SEC23B, SEC23IP, SEH1L, SETD1A, SF3B4, SF3B5, SFPQ, SGO1, SGO2, SHOC2, SHQ1, SKA1, SKA2, SKP1, SKP2, SLC20A1, SLC25A26, SLC35E1, SLC38A4, SLC38A7, SLC3A2, SLC5A12, SLC7A9, SMAD7, SMC1A, SMC2, SMC3, SMG1, SMG5, SMG6, SMG7, SMG8, SMG9, SMN1, SMN2, SMR3B, SMU1, SNAP23, SNAP29, SNAPC3, SNRNP70, SNRPA1, SNRPB, SNRPD1, SNRPD2, SNRPD3, SNRPE, SNRPF, SNRPG, SNU13, SNUPN, SOD1, SOD2, SOS1, SOS2, SPATA31F1, SPC24, SPC25, SPDL1, SPEG, SPRED2, SPTAN1, SQSTM1, SRP14, SRP68, SRSF1, SRSF7, SS18L2, SSBP1, SSBP4, SSNA1, STAG1, STAG2, STK4, SUCO, SULT1E1, SUPT4H1, TAF10, TAF6, TAMM41, TANGO6, TAOK1, TAP1, TBL1XR1, TEDC1, TEPSIN, TFDP1, TGFA, TGFB2, TGFBR3, TGS1, THAP1, THAP12, THG1L, THOC1, THOP1, TIMM10, TIMM44, TIMM9, TIMP1, TIMP2, TIMP3, TINF2, TIPIN, TK2, TLE5, TNF, TNFRSF12A, TNFSF10, TNFSF13, TNPO1, TOP2A, TP53, TP53RK, TPI1, TPP2, TPR, TRA2A, TRAPPC3, TRIAP1, TRIM49, TRMT112, TRNT1, TRPM7, TSLIG1, TSPO, TTC27, TTC7A, TTF2, TUBA1A, TUBA4A, TUBB, TUBB4A, TUBB4B, TUBG1, TUBG2, TUBGCP2, TUBGCP3, TUBGCP5, TUBGCP6, TUFM, TWNK, TXN, TXNIP, TYMS, U2AF1, U2AF2, UBA1, UBA52, UBE2C, UBE2D1, UBE2E1, UBE2L3, UBR4, UGP2, UHRF1, UMPS, UPF2, UPF3A, UPF3B, UQCRFS1, URM1, UROS, USO1, USP17L22, USP7, USP9X, UTP15, UXT, VAPB, VARS2, VCX3A, VDAC2, VENTX, VHL, VKORC1L1, VPS25, VPS35, VPS45, VPS72, WASHC2A, WDR1, WDR12, WDR55, WDR74, WDR75, WDR77, WEE1, WSB1, XIAP, XPO1, XRCC5, XRN1, XRN2, YARS2, YRDC, YTHDC1, YWHAB, YWHAE, YWHAG, YWHAZ, ZBTB17, ZC3H18, ZCCHC14, ZCCHC3, ZFP36, ZFP36L1, ZNF165, ZNF207, ZNF8, ZNHIT2, ZP3, ZW10, ZWILCH, ZWINT
Column: 41467_2021_24841_MOESM7_ESM.xlsx-sgRNA_barcodes-Target_Gene_Symbol
Caption: 1000 non-targeting sgRNAs and 10,333 unique sgRNA sequences targeting 1288 genes (Methods, Supplementary Data **5**)  Supplementary Data 5

Paper: PMC8352964 (part 2 of 2)
